Paper: PMC4986616
Source: Rummagene, which extracts columns of genes from supplementary tables. Genes are given as human symbols even where the study used another organism, and not in the table's order.

Column: v1.xml-Table_2-Gene
Genes (14): ATM, ATR, BRCA1, BRCA2, MLH1, MRE11, MSH2, MSH6, NBN, PALB2, PMS2, RAD51C, RAD51D, XRCC2
